Paper: PMC10926666
Gene lists read by software from the paper's tables and supplementary files (Rummagene). Names were converted to human gene symbols, whatever the organism studied; row order is not kept.

Column: media-1.pdf-1-Samples_per_Patient
Genes (6): CCND1, CDKN2A, EP300, NF1, SOX10, TERT
